Paper: PMC11146596 (part 3 of 4)
Source: Rummagene, which extracts columns of genes from supplementary tables. Genes are given as human symbols even where the study used another organism, and not in the table's order.

Column: Supplemental_Table_S2.xlsx-Cluster_5-SYMBOL; Supplemental_Table_S2.xlsx-Genes_Cluster_1-5-Unnamed_4
Genes (1488): ST3GAL3, NDUFA10, TMEM42, ATP9B, KATNAL1, TXNL1, MTCL2, CAP1, TARDBP, USP40, PLD1, LPCAT1, CYREN, PTPA, TDP1, RWDD2B, GGACT, TTC27, CLCN7, SUV39H2, DPY19L3, ZBTB45, CCSER2, SETD5, PIGO, IMPACT, MAP4K4, MAPK6, DGCR8, ROCK1, FUCA2, CUL7, EPM2A, XXYLT1, KCNIP3, MZT2B, ACTR3, AOX1, SLC25A51, MAP2K7, CD2BP2, KLLN, BRWD1, MAGEF1, IRS2, SLC27A1, PPP1R3B, SLC25A29, RLIG1, ETV5, RDX, AMZ2, RBFA, CRLF3, MDC1, RPS5, PRKAB2, ZNF775, SLC35H1, CST3, KLF7, UQCC4, PEX2, SOD2, RASA1, SLC25A10, PPP1R12A, FRS3, TUBB, NSD2, RIPK1, FNDC3A, SF3A2, MOSMO, S100PBP, MBOAT7, BMAL1, CBLL1, GPANK1, OGFRL1, RGS20, GTF2H5, RIPK2, NUAK1, PPP3CC, ATXN7, GXYLT1, ZIC1, DIDO1, TBCD, AGAP1, EHBP1, ALG13, MTHFD1, AGK, AP4E1, POLI, ANAPC10, RPL37A, DNAAF2, SCAMP3, PLD4, EIF5, RBM12B, SQLE, MAML3, EZH2, AVPI1, SBF2, EPN1, DUSP6, BOLA1, TEAD1, UBQLN2, TRIM39, WASF2, RCC1, RNF146, B4GALNT4, ACVR1, NIPAL2, SRSF11, TBL1XR1, RAB34, DCPH1, D2HGDH, AGGF1, SOWAHC, ING1, CTDSP1, SUN2, UBL3, TMX3, TIMM44, VARS1, NDE1, TMEM128, WDR74, CCNT1, EEF1AKMT1, BCOR, HACD1, ATP2A2, USP25, PPP2CA, CGAS, CAST, BDP1, BRD2, GMEB2, TMEM250, SVIL, DMAC2, GFER, DCTN6, CCNG2, APOLD1, BCLAF1, ANP32B, KPNA2, BOD1, PCYT1A, THAP7, ZBED5, PPP1R11, GARRE1, FADS2, ANXA5, NCOA5, OPN3, IGF2BP2, METTL25B, PATL1, VCF1, DUSP4, CYP2R1, SCAF4, HNRNPR, LYRM2, CDKN2D, COG2, ZNF706, EIF4EBP1, EIF2D, SMIM15, SATB2, PIDD1, CISD2, SCOC, BCL7B, GLUD1, ADPRS, CHTOP, STMP1, COX10, ZFP62, SHC1, NUDT1, GTF3C4, GTPBP4, IRGQ, MANF, CHD2, USP48, ADPRM, UIMC1, PHF20, PRTFDC1, PRKAG1, LTA, MMS19, DDX39B, TSR1, CHAMP1, ZFP91, RPS16, NAGLU, PCID2, PRRC2A, CTSO, AMFR, RAN, DOCK10, PPIA, PRPS2, NECAB3, KCTD15, TTC39C, STRN4, NUP98, HIRIP3, PPP1CB, SPOCK1, GNL3, CLIC1, EIF3A, SINHCAF, ASXL1, AGO3, DNAAF5, UBALD1, CDKN2A, LARP4B, CASP2, MTMR10, MT1E, PHTF1, SLC39A7, VPS52, CHST3, SSPN, VIM, UBE2D3, NSMCE4A, GTF2A1, YME1L1, HP1BP3, BTG3, RHOBTB3, ARHGDIA, DMAC1, ZNF397, MORC2, SKIDA1, GTF3C2, EOGT, LTV1, ITPR3, RRM2, NT5E, NONO, IRS1, CUEDC1, DYRK1A, FAAP100, UHRF2, EVL, RAPH1, SPTSSA, IKBKB, CCNC, KRABD5, FOXK1, ARL15, PDE4DIP, KLF9, ARAP3, UBE2J1, STK25, KRCC1, SLC15A4, HOMER3, COPS9, DPP9, LARP1, SAP130, EPS8, YY1, AMOTL2, NOLC1, LRP12, CLK2, AHNAK2, RBM3, KDM6A, TAF5, GNB1L, IPO9, FBXL5, VEZF1, ZNF581, IRF1, FBXO42, VHL, PTGES3, EIF4G1, BUB3, KGD4, ARL2, USP3, NRIP1, MPDU1, TRIB1, CCDC71L, JAK2, ADH5, KBTBD4, C1orf198, ATP5F1C, USP36, TMEM181, UBE2M, RCN1, GDI2, APBA2, IQGAP1, HNRNPAB, CCDC51, MEF2A, STK39, RPP21, DDX20, EPB41, RMDN1, PGS1, ICE2, TSHZ3, ABL1, RAB11FIP4, XPO5, SLC30A5, NCDN, TIMP2, NME6, ZNF623, FOSL2, SNX24, TUBB4B, ZFR, UPP1, NAE1, PTPN21, ZFAND2A, E2F4, PDCD6, CD47, ACTN1, NOP58, CENPS, DNAJA3, CNP, ZBTB2, SEC14L1, NFKBIA, KPNB1, PIP4K2A, PLEKHF2, CLASRP, RPL13, ING2, NIPA1, SPG7, RPS6, SLC50A1, RASSF8, TMEM223, DUSP1, HSPE1, TLR9, SLC22A4, CKAP4, IRF2BP2, EIF4G2, RPS9, RTL6, CD22, MBD3, CFL2, EML5, SURF6, MEF2D, CTBP2, OSBP, PSMA7, COPE, DTYMK, MSRB3, MIER1, PEX39, SLF2, DIAPH1, EHMT1, BLOC1S4, DCAKD, CACNA2D3, SHISA5, FAM135A, HNRNPF, ARFRP1, LMNB1, REEP4, G3BP1, DPM1, EXOSC3, ASPSCR1, JADE1, SLC25A23, USF2, SLC6A6, NBL1, TXNDC5, VPS36, FOXO3, THOC7, NOL7, GIN1, ADAT3, SLC2A1, KANSL1, GJC1, AEN, LMNA, SENP6, ADGRA3, CDK13, ZNF140, XRCC5, XPO4, ADCY3, CPSF2, PRR12, RNASEH1, SLC35F6, IGF2BP3, RPL5, RAB14, AKAP11, SACK1D, HSP90AA1, HAUS8, KMT5B, LPP, TBX3, PLEKHO1, SH3RF1, EIF4H, DUS1L, DAZAP1, TEAD4, CCNK, BBC3, LZTR1, MXD3, LETM1, RBBP6, ZNF395, ADD1, MSL1, PARVA, TMX4, RBM14, SUMO3, PREX1, FAM120B, CHMP1B, SUPT16H, MCOLN1, SEMA4C, PIAS3, GART, RPS3A, RFX3, CTSZ, RRP8, POLD2, C18orf32, MRPL58, HDAC7, SLC4A3, USP33, PPP2R3A, PITPNC1, RPL30, SF3B1, E2F5, MNT, SPACA6, SPAG1, CITED4, NHSL1, GPR150, DDX21, SKA3, CYC1, PMF1, SMARCD1, PTMA, METAP1, ZNF653, ZNF354A, ZHX3, TFAP4, MICU3, MPLKIP, ZFP36, OSBP2, NEU1, KCTD1, XPO1, NEK6, POLR2L, HNRNPA3, VPS54, TTC33, KRT80, EML4, EIF2S2, TXNRD1, STAG1, MICALL1, DEAF1, VDAC1, RBM39, RCBTB2, DSTN, SHFL, FEM1C, CCNI, MCM9, CAMKK2, NR4A2, LMO7, ANKMY1, WDR18, HNRNPU, LSM2, CSNK1D, SMPD4, CEBPD, C6orf47, PACS2, DMWD, H2AC21, GNAS, HTRA2, RGL2, MRPS24, ZNF23, MCRIP1, CKS2, SLX9, AFF4, SUB1, EIF4E2, HHEX, CPSF1, ARHGEF1, VPS45, KIF3C, IGF2R, EGFR, THUMPD1, AP1M1, NFKB2, NIPBL, SESN1, ZFP36L1, PDCD5, NUP43, CAPRIN1, ZC3H3, ZNF333, ELAVL1, UTRN, AGPAT2, ERMARD, PDXK, OTUD3, DPH7, GHITM, MCL1, HNRNPDL, BICRA, STK24, HSF2BP, STX16, DDAH1, XPO7, SAMM50, COL19A1, THAP1, GBE1, C2, SLC16A6, HMGB1, HARS2, FLOT1, RSRP1, PAIP1, NEMP2, PRKCH, WIPI2, DNAJC11, C1orf216, DDR1, TIMM8A, USE1, GORASP2, N4BP2, CCDC92, TOB2, HUS1, LYPLA1, ATIC, SLC3A2, ATXN2, RSBN1, YES1, VDAC2, MLLT10, CHAF1A, ZMYND11, NARS1, ARHGEF3, ZNF518A, PWWP3A, TRIM28, CPSF7, GSDME, DENND4B, CYP20A1, FBXL14, ZNF48, FBXW7, RUFY1, MACROH2A1, TRIP4, PPP1R7, NR3C1, MAP7D1, RALB, HDGFL3, IFI16, TMEM259, CDV3, NFKBIL1, FMN1, ARF4, PLK2, COX19, ZNF217, MRPL15, DNAJB12, CTPS1, NCKIPSD, SERPINB8, CAD, SESTD1, NSD1, NIPSNAP2, PTPMT1, ARK2N, RPL15, TSSK6, YTHDF3, OPTC, ZNF143, SUMO2, SMURF2, AMD1, SECISBP2, TRIO, POLR2M, DCTD, CLSPN, PSIP1, RPL10A, BACH1, C10orf88, FRAT2, RAD21, ZNF512, EMG1, MAK16, PURB, SPC24, MALT1, CCDC47, PATZ1, ZFP36L2, SRSF2, RFWD3, RFX1, RRP9, EXT1, SLC12A2, DPF3, ADNP, TRIM27, RELA, ZNF316, INSR, ZNF77, PSMG3, DIS3, PRDM11, RABGAP1, WAC, INTS15, RPS19, SNU13, QSER1, NR2C1, BCL3, ZNF280D, HOXA4, GPN3, PUF60, LEMD2, SAP30, CEP43, ANKRD40, ANAPC5, KDM3B, MCM3AP, HNRNPH1, GLRX5, RNF168, AGPS, ELOB, UBALD2, PSEN1, DDX5, FOXQ1, TONSL, SRSF5, YWHAE, MYL12B, FXYD5, OSGIN2, STIP1, R3HCC1, RPL9, ERBIN, EIF5A, NDUFAF3, SIAH1, ABCB9, CUL3, TMEM127, WWP1, TRA2A, EML1, FBXO5, DNLZ, GNA12, STXBP3, TAF1B, RPL29, ATM, DARS1, NAT10, CDKN1B, ADAR, MND1, PPP2CB, PRNP, TMPO, S100A16, YWHAZ, SEC24B, SMG9, FER, TBC1D9, NTNG2, RPS28, CDK10, DNAJC8, PBLD, PNRC2, RHOF, USP22, CSGALNACT2, MAN1A2, ZGPAT, TMEM179B, ERCC1, MGAT1, ARFGEF1, LYSMD4, PHYKPL, PRKAA1, TWIST1, CAPNS1, WDR45B, SNAPC5, SPRY2, EXOSC4, CENPC, LRRC37A3, HOXC4, TP53BP2, CDK2AP1, CCNB2, MRPL23, CCDC57, HFM1, DERL2, CYTH2, CREB1, VPS25, E2F7, RAP2A, MTFP1, IREB2, UQCR11, LMO4, RBM23, GPAT4, TIAL1, ASAP1, IST1, GMFB, ENC1, UTP4, LIPT2, TRIM58, POLG2, ACLY, UBE2R2, TPM4, PTOV1, CSNK1G2, VGLL4, NADK2, FAM13B, MAPK8, FGF5, UBP1, SFMBT1, TOP3B, HMGXB3, ERCC3, KLC1, KCMF1, C15orf40, DNPH1, E2F3, ZNF521, JRK, TIMCC, PDIK1L, MIDN, ICMT, MRFAP1, PARN, COX5A, TGFBRAP1, SLC20A2, ARID1A, ZNF487, C17orf58, PTGR3, PCNX4, RPL8, MADCAM1, CDC42BPB, NFYC, EFNB2, SFT2D1, UBTD2, MAZ, REV3L, SCMH1, BASP1, ATXN2L, NRP1, ERC1, GOLM1, MIB2, MORC3, PCBP1, SGSM3, POLB, SLC38A10, B4GALT7, MTERF3, PSME3IP1, SNRPA1, CSRNP2, WHR1, FADD, NAPEPLD, EYA4, DLG2, NHLRC2, NPM1, FAM178B, SPC25, DPYSL2, MBOAT2, BMI1, RNF130, BSG, AQR, XYLT2, FOXD1, MRC2, KIF18B, AIMP2, PNRC1, RAB2A, URI1, PPP1R12C, ILKAP, LCOR, PGK1, NUCLEOLIN, PTBP2, FNBP4, CADPS, TIMM29, LSM6, IRX5, SQSTM1, PGLS, MTG2, SDC1, HSPA12A, PRH1, NDUFV3, ZNF517, HYAL3, CUL1, ARID1B, AK6, SLC7A1, ANKRD17, AKAP8L, GLI4, CREB5, VPS37A, PAX8, POLDIP3, RAD52, ARSG, NFKB1, BNIP2, UFL1, TEX22, BICD1, AGA, COPA, HOXA10, SLC39A9, UPF3A, ZNF84, DOCK1, SFXN5, PARP4, MPPE1, MRPS15, LARP1B, MAT2A, TRAPPC10, APBB3, HNRNPD, ETAA1, RPL37, DDX39A, FASN, TRIM26, LTBR, UNC50, GEMIN4, LEPROTL1, PIAS2, PMS1, UBE2V2, MRPS2, RGMB, TLNRD1, TSC22D1, NOP53, CDK9, OBI1, CHMP7, TMEM64, MAPK9, ARFGAP2, UBR5, CLN5, AFG3L2, BHLHE40, MACIR, PGAM5, HYI, TSKU, RCOR1, TRAF2, ZNF555, MCUR1, SH3TC2, TENM4, AADAT, SRSF10, MYL6B, PAXBP1, POLR1H, C6orf62, NT5DC1, ITGB8, CAVIN3, RNFT2, GAPDH, C19orf12, DGKH, ANKRD54, HNRNPA2B1, ATF1, DHPS, FOXF2, CREBL2, PHF2, DCLK2, ZNF384, ZNF460, PTPRK, EI24, MATR3, TPT1, ARHGAP21, CD58, LOXL1, HES1, COX20, UBR7, CKAP2L, IRF2BPL, RALA, HERPUD1, SLC35E1, SMC6, UBE2E1, CDC42BPA, MSH5, BNIP3, PCIF1, DDX55, CCNDBP1, PUM3, FSCN1, PALB2, SENP5, SLC6A17, WDR4, TNPO1, VSTM1, TAGLN2, MORF4L1, SHLD2, NDFIP1, MAP3K2, RNH1, ZNF24, BANP, DST, TMED5, VMP1, PCF11, SPTLC2, YIPF2, CCNT2, BTF3, NT5DC2, NOM1, RFX7, RAD54L2, QKI, SPAG9, SIL1, CHFR, DENR, HNRNPH3, PNN, SPRY4, ZBTB10, MAN2C1, AP2M1, EIF4B, PFDN1, VAPA, TARS3, TMEM203, HOOK2, CTHRC1, TARBP1, ARHGAP27, FAF1, PALLD, USP19, POFUT4, RHOA, OSBPL1A, TUBA1C, TSEN15, MTCH1, DENND6B, SMAD2, MTMR11, GPN2, TNRC6A, HPS4, PTPN11, DDX3X, ITGB1, ZNF185, DCUN1D1, REEP3, ZMAT2, B3GLCT, EPRS1, CMTM7, U2AF1, ZCCHC2, YTHDF1, TRIM13, DPH1, FUS, SRA1, ARHGEF7, NAP1L4, MED15, TIGD7, WWTR1, RNPS1, PPM1H, DUSP28, DTNB, SPATS2, DGKZ, TCEA1, EP300, ZNF764, KAT6B, NCBP2, MYDGF, ASXL2, ACSF3, DHRS12, MRI1, TRIM52, SP3, CDH2, BICRAL, PIGG, UAP1, TUBGCP3, IPO5, EFR3A, UBE2G2, ZNF326, DUSP7, UBIAD1, CNIH4, SERPINE2, SKIL, SF3A3, HMGN2, TMEM185B, PURA, SPATA2, TM9SF1, RPL27A, ZNF618, ZNF100, PPP6R3, MLF2, MCM6, BIRC5, GRSF1, PSMG1, CSDE1, KIFC3, QSOX2, BCAR1, SNX5, UGGT1, GAP43, PTPN18, OSMR, UPF1, NAA60, SRPRA, FBXL3, FNIP1, PISD, MYO18A, ZBTB12, CD2AP, HDAC2, RILPL1, PPID, SPIDR, SENP3, EP400, LCORL, COX8A, INTS8, RPL22, TMEM134, NOL10, LRFN4, ROCK2, ELOA, TERF2, BCAR3, CHIC2, CLK1, THEM6, WAPL, RING1, ENO1, TOR1AIP1, SRCAP, PPP4R2, ELP2, RNASEH2B, PNMA1, ABT1, MAST2, EGLN3, ZEB2, KCTD11, SUGP2, MSRB2, PRR3, LENG8, COQ8B, TRIM11, SREBF2, NFIL3, IRAK1, ARMC9, NOP2, SGCB, NDUFA6, PXDN, HDAC4, AK8, CDPF1, UAP1L1, SUCLA2, ZC3H4, ZC3H6, CCAR2, LIG1, POLG, ZBTB20, FBXO21, TFDP1, TXNL4A, ZNF707, ERCC6, NFYA, TACC1, ARF6, ZXDC, ATP13A1, DR1, UBE2Z, PIM1, DDX18, PITPNM2, SRRM2, ZFAT, DUSP3, ZNF248, RAP1GDS1, DNAJC7, EIF3J, CTR9, RPS7, NCEH1, CCN1, P3H4, TRIM65, MCCC2, CASP6, WEE1, NR1D2, NBN, ALDH3A2, FGF18, SELENOS, TRAP1, BAZ1B, CRTC3, KPNA4, DNM2, MRTO4, RNF213, SYNCRIP, TINF2, PTPRA, C5orf24, ADGRF3, YWHAQ, TTC3, CUL4A, GDNF, LSM14A, SCN1B, DPY19L4, USP39, TXN, MRPL53, PSMB4, YPEL5, CHRAC1, NOSIP, PRP4K, ARL6IP4, RABGGTA, SMCR8, TMA16, PMPCA, POLR2D, UBE2E3, SLC25A37, ZBTB14, IL6ST, PYGB, DAP, KNOP1, FRG1, GTF3C6, SPESP1, USP53, NXT2, PLEKHG6, CYSRT1, GRHL1, SLC38A6, PAICS, XPOT, CCNB1, CBX3, CEBPB, RRAGA, COX7A2, ODC1, NR2C2, CCDC138, ABTB1, UBE2J2, VARS2, NMNAT1, KCNG1, ECT2, TGIF2, ANGPT2, NRAS, ZNF250, CCT6A, NOP16, TBC1D14, ZNF85, MYSM1, ZNF496, TOR1A, EXOSC6, LRRC37B, GATAD2A, RPL6, SMARCA4, TTC17, HTR7, TRMT2A, BTBD2, DDIT4, FASTKD4, KIFC1, SCAF1, CPEB1, MKX, ERICH3, PDCD2, AHRR, DDX54, SLC16A1, ROMO1, TMEM242, C6orf120, DIAPH2, NUDC, CCT2, STMN1, HERC1, ATG5, RGS9, MTF1, TM2D3, HSPA4, MAEA, USP35, CHD7, LAMTOR1, JMJD1C, ZNF438, KEAP1, METTL23, ATG16L1, VPS51, WDR43, SMG6, SIRT1, ETV4, EIF3G, DAZAP2, MKI67, RCCD1, WDR82, STAT1, GSK3B, TUBB6, YTHDC1, ACBD3, PRC1, AP2S1, GPR39, PYGO2, ITGB3, UBE2Q2, CLIP1, RAB11B, MAP4K5, CDKN2AIP, IMP3, ASB1, ETV3, ILF3, ING5, NFKBIZ, RAB8A, PARP1, ZFAND6, MCM4, C7orf25, BPTF, CFAP410, ATP6V1E2, PRDM2, RNF126, HEATR3, JUN, PRPF3, CIC, CDK12, DUS3L, PTPN1, GRK5, TCERG1, LRRFIP2, SPSB2, SLFN5, NT5C, YTHDF2

Column: Supplemental_Table_S2.xlsx-Genes_Cluster_1-5-Unnamed_6
Genes (2181): ATP8B4, MACROH2A2, C1QTNF1, CASP4, STAP2, RNF125, RABEP1, SCAMP2, ARHGEF38, CADM1, COMMD8, KIAA1217, SLC44A1, LAPTM4B, PTGR1, ACSS1, FBXO16, SYTL3, FOS, ACTR3B, DCUN1D4, NUDT2, RBBP6, MLF1, RPL23, ZNF709, GNAZ, GIPC1, NCOA2, DNAJC12, EIF5A, TYRP1, HINT1, IGFBP7, FANCA, SLC27A6, MTMR8, BRD10, CX3CL1, STRIP2, LMOD3, DNAJB4, CORO7, NFKBIA, NDUFS4, NDUFAF6, PIK3R4, LYZ, NUF2, TMEM62, PITPNB, ADAMTSL4, FUS, SYNE1, CCDC110, SLC27A1, RALGAPB, BSN, LRRC4C, IFI44, RHOBTB1, CNOT4, TNNT1, PKD1L2, SRCAP, MLKL, MAPRE3, RASSF2, GPR65, FBXO15, SEC11C, BCL2L11, VSX1, NLRC4, GPRC5B, RSAD2, AASS, LIMCH1, CEP162, SEMA3E, IGF1, POLR3H, U2AF1, STYX, TTC39A, QRFPR, CDKL2, CALCOCO2, NRXN2, PLCD4, CCL2, CDH10, VAV3, MYPN, BMPER, MGLL, UPB1, CA13, PIP4P1, DLD, WDR59, PLA2G12A, SUSD5, OASL, ZNF358, ZNF287, VAMP5, TARS3, DAPK1, AHNAK2, IP6K1, ZHX2, RAET1E, IFT38, RIMS1, CH25H, CD8A, ESR1, NEURL3, SUB1, CXCL3, RBM24, COL25A1, ARSL, CD72, PSMC3IP, LSAMP, ABCG2, GLOD4, RRN3, EXOC1, ZNF235, TRIM45, RTN4RL2, SSC4D, NRK, MAP3K13, TNFRSF1A, ATP6AP2, DYNC2H1, AKT3, ZNF28, STAT2, SNAPC1, IGSF3, LUM, NPY2R, CNTD1, NSMF, SNAP25, SDC2, EBF1, EBNA1BP2, YIPF5, VWA3B, TSPAN1, BBS12, PIGA, KCTD16, PACSIN2, SSBP3, GSTM4, ITGBL1, TBC1D1, ATPAF2, NUDC, ACOX2, FMO4, CERS1, GABARAPL2, STING1, GSN, STIM2, TNFRSF14, TANGO6, ST8SIA4, NAALAD2, UBE3B, INTU, BACH2, TMEM108, ZNF701, DCC, NIM1K, GMPR, GAL3ST4, LIPH, HCAR1, STX7, CACNB2, MTMR7, PRKACB, CIC, EHBP1, MON1B, PTK7, IL15RA, RNF220, MGRN1, TLR1, RHOF, AMPD3, FOXO4, BCAT1, ERVMER34-1, LTF, RNGTT, KRT16, ZIC1, HIVEP1, PAOX, XPO7, KBTBD8, GCLC, ARNT2, FAM110B, PTGER3, BCO1, AZIN2, TENT5D, ADAMTS9, GTSF1L, PSMC4, LTBP1, CAV2, CYSTM1, SH3BP5, SRI, NAXE, ALDH1L2, EGR4, BBX, NLK, CPOX, N4BP2L1, ZDHHC16, DGKH, GOLGA8A, DGKA, SUN3, RAB17, ANKMY2, ALKBH6, TRADD, TNFRSF11B, EXPH5, GIMAP2, DMRTA2, SS18L2, FOXE1, APC, H1-3, EPCAM, PAM, CHM, ZNF599, BET1, SLC37A1, ADGRF5, NUDT1, SLC9A4, KANK1, EFCAB12, C3AR1, MEI1, TM9SF2, CYFIP2, SLAMF9, ZBED8L, FAM13A, ZNF214, EDN1, RSPO2, NOL4, LRRC45, PTGFR, TNFSF13B, ZNF385B, WIPF2, RFTN2, PLCH1, GPC5, CEP152, MFAP1, SOAT1, CCDC69, CCR3, LRIG1, ACACB, ZNF12, TPP2, MAD2L2, CRYBA2, C11orf58, SPEF2, CREM, ACTN1, PID1, GRK6, YBX1, CTIF, NDST3, TICAM1, LAMA3, NEK11, GPC2, CFI, TM4SF19, SHC1, E2F4, HGD, CEACAM19, CPEB4, SH3GL3, LRFN5, SLCO5A1, MT1F, C8orf33, NHS, ST8SIA1, LCTL, BCL11B, HLTF, CENPI, SYBU, ZNF516, WDR25, ABHD1, ACAA2, KLHL7, ZNF438, DDO, RPA3, EFHB, RASL11A, SIPA1L1, TLR4, SULT2B1, FAM53C, APOL6, ARG2, RAB28, NME4, TTC33, TCP11, CYREN, TTN, NPFFR2, DUSP19, CTSF, PHC1, PNRC1, TMEM175, CPS1, COL24A1, ARL14, COL5A2, EIF5A2, MAP3K1, MXD4, SLC9C1, PBXIP1, NRP2, TRANK1, CLEC2D, RAD51AP2, IPO5, TRAPPC3, BCAS2, FAM8A1, TFPI, KCTD6, POT1, ZNF385D, ATP6V1F, LRP6, AK3, CD82, AFG3L2, PPP4R1, SIGLECL1, FADD, RIMS3, UTP14A, MAML2, IMPDH1, INSYN2B, MAGEH1, GIPR, INSM2, NKX2-1, FHIT, SRGN, SERAC1, RBM19, CP, SAMD13, MAP9, ZNF528, ITGA9, MYO5B, HHIPL2, NOAZFP, MR1, LGALS3BP, SH3D19, AGTRAP, CALU, ZSCAN20, FEZF1, BRK1, HPGD, KLHDC8B, ACSS3, SUN2, PRR5L, TBC1D8B, APP, PTP4A2, RASGRP3, ZFHX2, ENPP2, PRCD, HIF1AN, ZFAND6, MAN2B1, IGFBP3, MORC4, KSR2, NELFA, ARMC12, SIDT1, VMP1, ELAPOR1, TMED7, PTTG1, LMOD1, TRABD2A, MCF2L2, TRIM54, SUPT5H, NHLRC1, VTI1B, BLTP1, MAPK12, SLC39A10, PITPNC1, HAS2, AK5, C5orf46, TOMM40L, ITGA2, ZNF439, DNAJC24, IFT52, HSPA6, SDCCAG8, RPS10, TLL2, ZNF776, MEF2C, CD163L1, NEK7, GFOD1, TRPM8, PLPP3, MED8, CAPS2, KCNF1, LIPA, EHHADH, SP5, PPFIA3, ITK, C1GALT1, ARHGEF2, PLB1, FRRS1, ANTXR2, FOXA1, REEP6, SH2D4A, ZNF217, PLEKHS1, RAB11FIP3, ITPKB, BBS7, ADCK2, SHISAL1, EPAS1, ZNF114, QPCT, ILRUN, C1R, FMN1, DNAJC22, GLDC, CNN2, NLN, PLXDC2, GALM, ALDH1A2, SLC18B1, ICAM5, HIVEP3, DNAJB2, GABRA6, NPR3, MTCL1, ENPEP, CDIN1, PI4K2B, PTHLH, MAN1C1, GADD45G, MBD2, PCBP2, FHIP1A, KLF13, SPAG5, NINJ2, SEMA5A, GABARAP, SFPQ, ING4, TOMM7, C12orf76, HRH1, LRRC59, TEKT3, POLA1, GABRA1, RASSF8, GNL2, CCRL2, ANXA1, IFI16, GDF5, BCKDHB, IGSF9, SLC35B2, DTNB, CD14, SYTL2, TACC1, MCTP1, MTMR14, SLAIN1, POMGNT1, EPHA4, PDE11A, PCYOX1L, HECW1, SLX4IP, TMTC1, SPC24, ADCY9, EGF, NOVA1, FUZ, FSIP1, SORBS3, NEU3, ZNF324B, NTN4, FXYD3, SLC25A25, TERF1, EPB41L3, STAT3, ABI3BP, BTN3A3, EXTL1, CGN, ECHDC2, SLC7A7, ARHGAP24, RPL18A, PSG6, SAP18, ALS2CL, CNR1, RNF122, IL23A, TMEM232, FRMD3, CCDC181, SMAP2, C12orf43, ADK, TXNL1, WWP2, TLE6, PITX2, ZNF688, ATP11C, ZNF222, BCHE, CASP7, UTP6, OAS2, USP32, ADGRV1, PTPRQ, CIMAP3, COX7A2L, DNAJC6, PATJ, GRAP2, DST, AEBP2, BCO2, TUBB2B, FABP6, NALF1, THBS2, GAD1, TUBD1, TPST2, UQCRC2, DRC10, NEK10, PSMA5, ATP6V0E1, GBP2, BYSL, PLAAT3, H6PD, NFIX, SCNN1A, UGDH, CMTM4, FSBP, TMEM8B, CYP2J2, MAP3K7CL, NAV3, RGCC, ZC3HC1, RIGI, CMTM3, FN3KRP, ID4, PEX5L, ITIH4, SPATA2, PHACTR1, MAST1, ASB2, CNPY2, MYOM3, HSD17B14, H2AZ1, ZNF215, CC2D1B, ZNF273, ZNF875, MYO7B, TMBIM1, FGF9, ZNF493, PRKCZ, S100A2, SLCO4C1, PLCL1, SMYD3, CLIP1, MSR1, MTDH, EIF1, DNAI3, RBMS3, SPTBN1, CASK, POLR2F, VPS72, HELB, LMNA, DSE, TBC1D32, NRN1, SRPK2, ZKSCAN3, GREM2, POU2F3, VSIG10, PLAAT4, BTN3A1, FAM167A, UNC5D, PSG7, SOHLH2, INKA2, H1-4, STAT4, RNF128, AKAP6, TAOK3, ARMC3, OGG1, TSPAN5, RIC8B, C4orf51, TNFSF9, TRIM6, POLA2, SOD2, EZH1, MSANTD4, CD38, TCEAL8, RANBP3L, TRIM16, GLIS3, PABIR3, HNMT, NME9, C6orf89, MAST4, NDEL1, SHC4, CORO1C, RPL10A, SFTPD, FHAD1, SLC2A3, CARD6, PPT1, EZH2, ZNF784, TDRKH, UGT2B7, NREP, SPATA18, GRPR, SLC12A6, FIBCD1, AKNA, BAK1, MATN2, MYO18A, HFE, UPRT, RERE, SLC35B4, EHF, TRIT1, OBSL1, APOL2, ZNF546, LIMA1, INCENP, GALNT7, RAB7A, SOBP, ADAMTS12, IRGM, FTCD, PAPSS2, DPM2, PNO1, TP53BP1, ALDH1A1, TAPT1, RBMS2, RGS14, SP110, CCNG1, SFRP4, MAP3K20, MAFF, TMCO4, SLC25A13, TRIM32, SF3B1, TGM2, ZSWIM5, SH2D2A, IFI35, DPH5, NUP205, TNFRSF9, LRRFIP2, MORN3, NOX5, IGDCC4, IL1A, C21orf91, ZNF648, ATP2C2, MTMR4, OAS3, GABARAPL1, NOL3, EPHA3, LCP1, DTD2, HOXC4, ATOX1, EMB, CA11, ETNPPL, SULT1C2, CPSF4L, GET1, THRA, HOXD10, IL22RA1, C6orf141, SAXO6, WDR91, MED24, IFIT2, COQ7, RSU1, RSPH4A, PLXDC1, DLL3, LGALSL, GPR61, HTT, SH3BGRL, GINS3, AIG1, SAMD9L, FLNB, FOXP2, SPECC1, MED25, DNAH11, DMRTA1, APOOL, TMEFF2, CENPE, ZNF117, WDR12, GMDS, CDKL1, CDC25B, FRAS1, MYEF2, ZNF844, LNX1, ATP5PD, ABCA10, RNF19B, SAMD12, GSTM2, ATXN7L2, PDLIM1, APOL3, ZDHHC18, FNDC3A, NXPE2, GDI2, DNAJC4, RAB20, SORCS1, ZNF550, PKM, BATF2, PSG5, ZFP90, FHL3, BLOC1S4, POU6F1, NOX4, SELENOP, BCL2L13, ACSM3, CAMK2B, PDZRN3, C1QTNF6, NEDD9, KY, GPC6, SCYL2, NCKAP5L, PCDHGA1, COL4A5, SAMHD1, TTC5, PIWIL2, KMO, JPT1, ACTR1A, POP1, ATG101, NR5A2, ROBO1, GAS7, TBC1D5, TOX3, ZNF24, EXT2, PRELID2, PPIL2, AIF1L, GNPAT, IRS4, ALPK2, ERF, PI4K2A, CNDP2, ADRB1, GALC, CEP85, FNIP1, NCOA7, LIG1, SPOCK3, SLC36A1, IGF1R, MYPOP, TNIK, RADX, CSF1R, ETV4, ZNF880, GNA12, DDX60L, ESR2, CYCS, POPDC2, SELENOW, KIT, BECN1, BTG3, DOCK10, NPY1R, POU6F2, MAP3K9, LETM2, GADL1, ZNF611, PDE4D, PREPL, TPD52, PTGES, SLC41A3, FOXP1, TNFRSF19, TNFSF10, ZNF627, IL7R, JAM2, MRPS33, BCAS3, PKD1, PAK5, TM4SF18, F11R, HTR2A, RAB8B, IL11RA, ATP8A1, FBXL12, CYGB, ADAMTS4, LRRC34, ADAMTS5, FLVCR2, EPS8, RBM41, FARS2, SMTN, SSH2, PHF6, ELL, BACH1, STOML1, CHMP1B, ERBB4, RASD2, TFIP11, MSX2, NRL, SPMIP3, PIP5KL1, GNS, ZNF395, EPSTI1, ZNF559, ISG15, INO80B, CASP10, RSPH6A, HPD, PPP1CB, PHYHD1, TRIM36, KLHDC9, OSBPL5, LRRC7, STK3, IVD, SLC16A2, SIRT4, DHX33, LRP5, EEPD1, CGREF1, CCNJL, GBP3, NHP2, SHF, TYRO3, TUSC3, UBAP1, DAD1, TRIM9, VTCN1, ECSCR, UBE2V1, MAD2L1BP, WDR72, PPARGC1A, DUSP18, SPP1, GRIK2, DAAM2, KLK6, ABCF3, SHOC1, TARDBP, OSBPL2, HMGN5, DOCK2, RGS5, SDCBP2, IL12RB1, LPAR4, EIF3F, ERBB2, NKAP, SULT1B1, BNC2, SKAP1, CABP1, GFAP, EIF2S2, ZP1, CATSPERT, NDRG3, SRSF5, MYOF, SFMBT2, PHLPP1, GNG11, COL11A1, PRKAG2, CCDC184, WASHC3, BMF, CYP26A1, OS9, PDE4B, DAPK2, DYRK4, SLC25A4, TIMP3, SPATA7, AGBL2, RNF144B, DLX5, JAKMIP2, CHRNA7, GCNT3, PLXNC1, SNAP23, AIM2, TSPAN12, TMEM229B, BMP3, IL32, SREK1IP1, RANBP17, FARP1, GMCL1, KATNA1, SASH1, GBP4, ZNF44, SPTB, ACD, PIK3R1, TRIM21, IFRD1, DUSP16, ZNF365, ATP1A2, GABRA5, ZNF813, ANO10, CABYR, KIAA1191, EPHB4, SPOP, AFF3, REEP2, SESN3, CPE, GDPD5, ATXN7L1, GARIN5A, ADD1, SALL1, IFI44L, RGL3, PDZD9, MIPEP, LPGAT1, FYCO1, TTC7B, PTPRR, TRIM59, COL21A1, RIMS2, HES6, JAZF1, ARHGAP32, ATP10B, HAND2, ABCC1, TCN1, LAD1, POPDC1, UBXN6, PLPP7, FOLH1, ADAMTS6, DPCD, ZNF470, SPTBN4, PIP4P2, CFH, MISP, TRAF3, NMNAT2, MGAT5B, DPY19L1, TIMM10B, MALRD1, ZNF792, STYK1, EXOC6B, ANKUB1, GRIP1, CLK3, SCN2A, VGLL4, SLC12A8, SYNJ2BP, CYP27C1, GSTK1, CDH12, SLC48A1, ZMYND10, DNAJB13, RET, TLDC2, NXPH2, ZNF730, ZXDA, SECTM1, KLHL4, TBCA, SLITRK6, ABLIM1, LTBP4, EID2B, MYO18B, TMEM161A, UBXN11, TMTC4, DHDH, GCSH, KCNAB1, INMT, PRCP, GOT1, TLL1, DPYSL3, NGEF, HLF, F2RL2, AOAH, FAM234B, STBD1, H2BC11, FRAT1, BRAF, ANO5, FCRLA, FAS, LRRIQ1, CDK5RAP3, ANGPT1, DLGAP4, CFAP20DC, AKAP5, DCTN1, NUS1, OSBPL7, SCRN1, TPP1, GRB14, MERTK, ABCA6, CHRNA9, SH2D1B, ADD3, MAP1LC3B, RBM17, TTC1, NAP1L2, MAK, FAT4, TNFSF8, MOCS2, CRABP2, SLC52A3, RUNX2, SEMA3A, PLAGL1, VSTM4, ARMC7, TNIP3, GPR146, RALGAPA1, SLC26A7, TCAF1, MSRB1, TRIP4, E2F3, RFC3, SP140, TMPRSS7, NCAM2, MAMSTR, IL27RA, CDK15, ACYP2, TMCO6, WNT10B, TANK, DYNC2I1, ZNF536, RBP1, EDARADD, DNAH5, CHIC2, BEAN1, LRRC17, PRRC2C, MAFB, RAET1L, VPS4A, GLRA3, PCDH7, PCLAF, ONECUT2, PDE1C, WDR19, ANO7, ZDHHC2, SPRR2F, UPF3B, PLPPR4, CDV3, PLEKHA7, BCL11A, CIB2, TMX1, SLC39A11, PARM1, NKX3-1, FST, CALHM5, HSD17B3, CEP112, GSAP, ANKDD1A, CD34, DDX24, OAT, WWTR1, DENND1A, ITSN1, DKK2, ZNRF1, ZNF212, TULP3, C20orf96, PLXND1, TFDP2, RPS29, PLA2R1, NDUFC1, ATP5F1B, APOLD1, RASGRF1, MID1, STAT6, ERCC2, FBN1, ARSG, PROX1, GALNT12, CHIT1, PRSS35, ETNK2, PLBD1, GCOM1, NR1D1, ZBTB3, RAD51B, SIN3A, UCHL3, SRGAP3, IL16, PWWP3B, ZNF408, ZNF700, APOC1, TGFB3, RBFOX2, PKNOX1, DZANK1, PLSCR2, DUS2, SUOX, TNFAIP6, KHDRBS2, CSMD3, ASB8, LOXL3, NR2F1, SNCG, C12orf75, COL12A1, TGM5, PDGFRB, CNTN1, CD40, SEMA3D, GLMP, HEATR5B, TMCC2, TANC1, ARTN, RNASEL, MMP7, C2CD2, SMPDL3B, PSPH, SPINT2, RAB12, NUCKS1, ARHGEF6, RABGAP1L, LMBR1, PDP1, DDR2, WDR47, NTMT1, MPV17L2, TMEM70, FUCA1, CALM2, DISC1, ERCC8, XDH, LCA5, GNG2, BACE1, NQO2, ZC3H7A, RAB4A, P2RY6, STPG1, BTBD16, CFAP70, SYT12, ITGAE, RAB3A, APTX, IFIT1, FLYWCH1, TNPO3, SGK1, TLE4, SLC17A5, PTPRE, TMEM129, HYPK, CTNND2, KCNE4, NEK6, BCR, PBX1, CTNS, DYNC1I1, SEC31B, PTGS2, ERN1, TNPO2, HMGN3, HSF4, SRC, RRP1, SYF2, TRAK1, CD200, ABL2, RAD21, GPLD1, IL1R1, HBP1, ODAPH, MYORG, SUSD4, UBE2A, L3MBTL3, DHX9, ZNF93, SLC16A10, COL14A1, KLHL8, TAF6, LRRN4, CXCL1, ZNF836, CLN6, CAVIN1, EML1, LCORL, KRT8, TMEM67, MORN4, STRIP1, MAX, ABCB1, POGZ, GAS2, MYH15, SLC4A9, OLFML2B, KCNIP4, UBR2, CASQ1, WDTC1, RALGPS1, FSTL3, SLC6A12, SUGCT, ACY3, ITGB5, TNFRSF10A, OXTR, PARP15, ZNF98, NEUROG2, ZNF219, ATOSA, HLX, PNPLA8, DNAAF8, FAM117A, FBXL13, UPP2, CASP8AP2, CCBE1, EIF2AK2, PGCKA1, CCN5, CARM1, TMEM255B, MGAT4C, IFT172, LURAP1, YWHAQ, EDNRB, DACH2, SNX19, MANSC1, CANT1, NSMCE2, PRR16, DNAH12, AQP6, CDH8, MXI1, FGF14, SSUH2, XRCC1, RTN3, FETUB, THOP1, TMEM245, PHYH, SLITRK3, PRDM9, ZNF600, ARHGAP15, PPP6R2, NAT1, ADGRE5, MFN2, FAM133A, PCDHGC3, SORT1, RASEF, TUBA4A, TBP, CXXC4, SLAMF7, ZNF587B, ZBTB39, METTL16, DIO2, FBXL2, TRIM2, CRHBP, BPNT1, ZNF624, OSBPL9, SCAI, FAM161A, JHY, ZNF300, HHIP, MGST2, TRIM38, CNIH3, DCTN3, GNAQ, TRAM1L1, ADGRL1, PDE3A, ZNF431, RPL34, GPM6A, ASXL3, H2BC13, TNFRSF10D, LRRIQ3, PSD4, ZBTB43, RGS9, CPED1, ZNF169, ADRB2, C5orf63, STARD8, BTNL8, AP3D1, METTL2B, SLC15A3, RFX2, SPTSSB, STK32A, MAGI2, UNC5C, WDR74, TP63, TMBIM6, SPIDR, GRIA2, CLGN, CLEC2B, ASAH1, DGAT2, CCNB1IP1, ZC4H2, RAPGEF4, CACNA1A, SLC26A9, GLT8D2, HHLA2, AP3S2, EXOC7, STARD10, SCPEP1, RTL8C, PRKD2, GCNT1, GBP1, KDR, DNAH6, MDGA1, HOXC10, B3GNT5, LTA4H, CYB5R4, TET1, RND3, CDK5R2, DMAC2L, ZNF391, GLCE, RIN2, AGPAT4, KLHDC10, SCG2, CDH11, RAB27B, SUCO, ZBTB8B, NCALD, RCVRN, CLP1, TAFA2, LRP10, TRO, LDAF1, ZNF711, CDH18, PROM1, SMCO1, LYPD3, PLOD1, FGF1, ARSJ, DYNC2LI1, SMCO2, CFAP36, ZNF878, NUFIP2, SAMTOR, ACSL6, IGSF8, ANK3, MPP2, LRPAP1, KIF6, PGAP1, C4orf54, TMEM178A, GLI1, ZNF440, KLHL24, PIAS1, ZNF585A, DYRK2, ZNF30, CAMK2G, BPGM, NEURL4, MYO1F, CHD9, FAH, IFT122, NAPA, INTS9, VDR, FICD, IL24, ENOX1, APEX2, ERI3, CCNP, SPATA20, CHCHD6, SUSD1, CNN1, UACA, NKX3-2, PLA2G15, NBEA, APH1B, PDLIM5, B9D1, ID2, EPHB3, ALDH1B1, CHI3L2, ZNF20, GRPEL1, HERC3, FAAP20, EFCAB6, PATL2, MIA, GSTA4, TK2, AGFG2, H4C11, VXN, CLDN12, SYDE1, PTCD2, FLYWCH2, NDUFV1, PPP2R5C, CYB5D1, KLF5, CDC5L, NAGS, ARF4, SHMT2, FGF20, ZNF491, COL8A1, PRIM2, PXMP4, SIKE1, RABGEF1, GUCY1A1, TRIM24, SDCBP, PALLD, PTPRM, OCIAD2, SPATA6L, GPR4, MYO1B, PLEKHH2, DLC1, COASY, KIAA0513, VPS50, CSNK1G1, CHRNB1, TMT1B, TCF4, USP44, BTG2, ZNF704, DENND2C, ZNF682, NDUFA5, GGT7, CENPT, MGP, WASF3, PTPRF, LRBA, RGS3, BTN3A2, CCDC89, METTL22, RBM43, ONECUT1, UNC80, TXNDC17, ADORA1, NLRP3, RACGAP1, USP22, IL17RD, SERPINA6, SLC38A9, SLC2A12, DNAJC3, POLR3A, ZNF726, PARP11, GRAMD2B, SWT1, SEL1L, ARHGDIB, KCTD14, PPTC7, SLC23A2, DCAF15, TMEM109, DHRS7B, SLC26A8, FBXO3, ARHGAP25, CXXC1, MACF1, SLC16A14, WHRN, UST, NEK2, HIP1R, RGS20, PSMD10, MYOZ2, WASF1, TMED3, EIF4EBP2, BCL2A1, CMYA5, ROBO2, PYROXD2, SESN1, TRIM4, ITGB1, MMP11, CPNE5, NKX6-1, TTLL13, APCDD1L, ZNF761, GDF11, ZNF540, ARHGAP40, CEP57L1, ARMC9, LHX2, ZNF608, CPEB1, RAB43, NHEJ1, CFAP65, HAX1, ME1, HDAC9, ABCD2, KDM8, ADAP1, NAA30, THBD, TENM2, FGF22, SACK1B, MTERF1, RHOBTB3, DNASE1L3, CALCRL, CCT2, KAT2B, BUB3, ZMYND8, PLCB1, ELF2, RELB, HDAC7, COPS7B, BDH2, ELF1, PLEKHA4, HOXB13, TRAIP, CD33, TNRC6C, GRB2, PTPRO, FASTKD1, GOLGA5, ZFYVE1, FGD4, ABTB2, PPFIBP2, ANO4, PLAC8, GRIA4, QTRT1, TMEM158, TXLNB, RPL6, NPAS1, TBCD, SYNPO2, NLRP10, SP140L, IL15, GPRASP3, DNAJC18, MTO1, PRELID3A, RUBCNL, ZNF419, PEX14, ENTREP2, TMEM266, CNTNAP1, TMEM171, COPZ1, CARD14, HOMEZ, CYTH3, ZNF37A, LYST, KATNB1, PDCD7, SLFN12L, GJA3, CNKSR3, POC1B, IFNAR1, CDK2, PTGER2, TTC29, ABCD4, C1QTNF2, DDX10, TLR3, HMX3, ADRA2A, CCDC91, ALPK1, VAMP3, SCIN, PCDH10, CILK1, PDS5B, CHAF1A, TMEM71, IFI27L2, XKR3, AOX1, HMGCL, EXOC6, LY96, CHST7, CFAP43, PJA1, ZEB2, TSLP, ARHGAP21, FAP, ZBBX, GARNL3, ENPP4, ZNF175, GPR158, ZNF490, CCN3, RBM20, FSTL5, CASP8, FYB1, ELOVL3, FRMD4B, CDO1, SV2B, SIN3B, PUDP, OGFR, CYP39A1, DLG2, KCNV1, KLHL13, EMILIN1, PTGFRN, DNAH2, C6orf58, PIPOX, ZNF785, EGLN2, UBQLN2, R3HDM2, KCNJ10, CACNB4, TRIM5, URGCP, CCDC30, TBC1D2B, ADGRD1, BCL6, PHB1, BMAL1, SIX2, ZFYVE26, TJP2, KISS1, HERC6, NCLN, ERAP2, SNTG1, MYO1D, DGKG, FREM2, GMFB, CCDC196, LAMB2, CYB5R2, MSI2, ESCO2, COG6, HOMER2, ZNF641, OSCP1, VPS41, RYR2, GARIN2, CTDSP2, STARD4, ATOSB, UTP11, BCL2L2, GK, APOBEC3D, DNER, PARP14, REPS1, SQOR, ROPN1B, ANKRD13A, PAPLN, NCOA1, VWDE, GRIN3A, PNPLA4, TRIM22, PLEKHH3, CTU1, TMOD3, PPP1R12C, GCNT2, GET3, DENND2B, ADCY4, TPCN2, CHD4, SP100, WDR55, MNS1, SLC39A9, ADGRL2, ABHD12, CC2D2A, TRIB2, EFEMP1, HMGB1, DTNA, CDR2, ENTREP1, SLC19A3, GABRB1, CEP126, TRIM66, COL15A1, MCF2L, KCNJ8, SEC23A, SLC30A3, LMO3, RBAK, TCP11L2, TMEM150C, ZNF155, AGTR1, GFPT2, CFAP69, THSD4, LRRC15, DYNC1H1, RIMKLB, NPAS3, LZTS1, ZNF554, ARL4D, ABHD4, FDFT1, WASF2, PDGFRA, CLASP2, G3BP2, ATXN3, CSGALNACT1, NDRG1, CD96, RHOV, PTCH1, PDZK1IP1, TMEM184C, RAP1A, OXR1, EAF2, ADAM22, RTP4, SLC61A1, LGR4, PNKD, CRISPLD1, ABCC3, ZUP1, NIPSNAP3B, WBP1L, SNX8, EDEM3, ZSCAN31, ADIPOR2, PPFIA1, PDXDC1, HDAC5, AIFM1, MGAT1, RUNDC3B, ASIC1, BCL2L12, COPZ2, PRRG2, UGT3A2, CNDP1, BAZ2B, TYW2, LPAR1, LRRC41, OSTC, LYPD5, SGCZ, GLUD2, ATP5F1A, GASK1B, NCBP3, CYRIA, ATF7, CHMP7, FABP7, CLCA2, SLC38A7, OPRD1, SH3BP2, NLRP1, IL7, HSD17B12, PLOD2, PAIP2B, SLFN13, SLC4A4, ESRRG, ANK2, PRDM8, SLC22A5, TMEM115, INPP5B, HUNK, CCDC171, POLRMT, L3HYPDH, KLHL5, OAS1, CBL, C1QL4, IFT57, MAP2K6, PTPN22, HSD17B4, UBA7, RXFP2, OR1F1, SMNDC1, TPRG1, NUDT6, PRKCA, CCDC28A, NUP153, ITPR2, DHDDS, STARD5, PLA2G4A, BTBD8, IFI30, SPRY1, BAALC, ZC3H12D, MRGPRX4, CBY1, FOSB, RORB, CCDC80, ZBTB20, DDX47, EML2, ZNF620, MAP2, TSHR, IFT56, ATP13A2, PPP2R2B, MAGED2, IGFBP5, GRM5, PLCG2, BCCIP, RPP25, IFIT3, TOP2A, SPRR2D, CADM2, PGAP2, GLI2, EYA1, TMEM219, SDF2L1
